Gene lists read by software from the paper's tables and supplementary files (Rummagene). Names were converted to human gene symbols, whatever the organism studied; row order is not kept.

Genes (102): XYLT1, IGFALS, ERAP1, CELA1, CTSB, REG3A, ANG, GPHA2, MAN2B2, EGFR, FGF21, ANGPTL7, C1S, GKN1, HMGB1, C3, RS1, IL6, COL11A2, TNFSF14, ANGPTL2, PPIB, KLK13, COPA, TECTA, CHAD, ALCAM, MUC13, SBSN, SEMA3F, CD44, EBI3, CD55, SFRP1, LY96, DPP4, RNASET2, LOXL1, PGLYRP2, SEMA3B, C1QC, CXCL8, CELA2B, COL3A1, ADAMTS15, CCL13, PLA2G2A, SCUBE3, S100A12, TF, IL13, OLFML1, EMILIN1, CRLF1, WNT8B, LGALS3, RNASE4, FGF3, C1QB, SCUBE1, TGFBI, GPI, TFRC, FCGR3B, PLTP, F2, EFEMP1, NAPSA, COL6A3, MXRA5, ADAMTS4, WFDC3, CXCL12, WFIKKN2, SFRP5, CD14, NPPC, IDE, KLK12, CFB, LGI4, S100A9, ADAM9, ARSF, TNFSF10, CP, IL34, DKKL1, EPO, CREG1, NID2, NPC2, C1QBP, OLFML2A, APOL4, F13A1, LTBP3, CFH, PAM, COMP, CRH, ITM2B
Column: pone.0322415.s001.xlsx-Sheet1-Gene_Symbol

Paper: PMC12040256
